Paper: PMC4053985
Source: Rummagene, which extracts columns of genes from supplementary tables. Genes are given as human symbols even where the study used another organism, and not in the table's order.

Column: gb-2013-14-9-r102-S23.xlsx-Sheet1-gene_id
Caption: in kidney, and the MB gene in skeletal muscle (Additional files 20, 21, 22, **23**)  Additional file 23Muscle unique ageCGs/genes only expressed within muscle  Click here for file
Genes (114): SASH1 CYC1 RHOH SRPRA ACBD3 ARPC1A TRIM8 NR4A3 PPP1R26 PPARA PPP3CB ZBTB21 ADIPOR1 UBE2D2 ZBTB25 BCL9L CTBP1 NEO1 RPA2 PSTPIP1 SMAD4 ADD1 TRIP13 ABCF1 RALY ZNF213 MSH6 SLC43A2 SND1 YPEL1 TTLL1 FAM216A NOTCH1 ACACA HRH2 MRPS24 ETS2 KCTD7 DHX9 OXTR POLR3K HSF2BP LMO4 GTPBP2 EIF4EBP2 BMAL1 BUB1 GPR137B ADORA2B TRIM26 PPM1K PPIF RFX2 SPATA13 LRRC1 KRT6A PCMT1 ZNF8 SMARCA5 RPP25L DEPDC4 KHK ZZZ3 H1-10 YAF2 ZBTB16 CHKB ANP32E ZNF485 ZMYND19 ARNT PPP4R1 SORL1 SFT2D3 ZYX PLPBP SEPTIN7 PKIA HPS4 SLC2A13 TEX261 POLR2E KLC2 NR2C1 YWHAZ FIGNL1 FCN3 NDUFA10 ESAM EIF4B CORT DUSP6 EMSY EIF4E ZFP36 MB HYAL3 AVIL NDUFB9 MFNG RNF170 FBXW9 C9orf85 PTPA TLNRD1 ZW10 FASTK PKNOX1 F13A1 ZNF614 UFL1 BRSK1 RB1CC1 MTA2

Column: gb-2013-14-9-r102-S9.xlsx-Sheet1-SYMBOL
Caption: ageCGs that were proximal to the same gene region within a tissue showed approximately **9**  Additional file 9Multiple ageCGs affiliated with the same genes in brain  Click here for file
Genes (120): HAMP HOXD4 COL14A1 MSX1 RASSF1 NEFM WT1 TMEM121B RAB32 GRK3 HOXB4 FOXB1 ULBP1 TCERG1L SH2D3C PBX4 POMC RASIP1 ISM2 OTULINL MT1F NEUROG1 TRIM59 GPR27 ZNF177 ITPR3 ME1 SHOX2 ERBB2 MYOD1 TWIST1 PITX2 TM6SF1 BNC1 TNFRSF10D DLEC1 SH2D2A ID4 RUNX3 DSC3 SPAG6 UCN HSPB2 MAGEL2 PAWR PIGZ CACHD1 AKAP13 CRIP1 PDE6B ZIC2 DIRAS3 ALDH1A3 MLNR KRT72 MEST RPL31 KANK1 CDKN2A SLC10A4 SEMA3B MMP14 KL CHRNB4 SOCS2 GJB6 TRIM58 BHMT HOXA2 BIK FBXO39 PTGER3 ACSBG1 PEAK3 TCP11 TBX20 TNFRSF10C RASL10A CYBA COL1A2 TAL1 ALX4 FOXD1 CDKN2B INA HEYL EVX1 CRIP3 KLK10 A4GALT ZMYND10 CACNA1G NES MECOM TIGD5 NR2F2 LEP ZNF540 PKMYT1 VRTN DLX5 HOXA9 EML2 PLEKHB1 SYK ZIM2 KCNK17 CDH1 BOC ADIG PCDHGA12 WFIKKN1 LHX1 RB1 RSPH9 GATA4 SOCS1 LGALS3 NPTX2 CALCA

Column: gb-2013-14-9-r102-S20.xlsx-Sheet1-gene_id
Caption: significantly expressed only in kidney, and the MB gene in skeletal muscle (Additional files **20**)  Additional file 20Blood unique ageCGs/genes only expressed within blood  Click here for file
Genes (23): ARHGEF10 GLYCTK TPM4 C4BPB SCGB3A2 FSTL5 NPAS2 SCGB3A1 RASA2 RRAGA LCTL NHERF2 ERGIC3 TLL1 KCTD1 ABCA1 PARD3 BLOC1S2 GPR156 MUTYH CRH GRIK2 ADAMTS3

Column: gb-2013-14-9-r102-S24.xlsx-Sheet1-gene_region_probe
Caption: and validated ageCGs in the 9 youngest and 10 oldest kidney samples (Additional file **24**)  Additional file 24Target regions and primer sets used to synthesize probes for capture bisulfite sequencing to validate ageCGs identified by Methylation27 arrays, and linear mixed model results for each target containing coefficients, P-values, and q-values. Also included are Methylation27 CpGs that were covered by Bis-seq, associated IlluminaIDs, and q-values resulting from linear regression with age across all CpGs, and indication as to whether these same CpGs were significantly associated with age with linear regression results only across the same 19 samples that were bisulfite sequenced  Click here for file
Genes (67): ZNF549 DKKL1 RPH3A H4C8 PCDHGB7 ELOVL3 H4C12 ZNF416 VGF PCDHB1 H4C6 EVX1 KCNA5 TNNI1 HAND1 CDKN2A ZNF530 PTH2R HOXD13 SOX14 MSX2 H4C4 PCDHB14 HOXC12 KCNK5 HOXC11 DKK1 SST HOXA1 PCDHB15 H3C10 ALX4 CHRNA9 PCDHAC1 HOXA11 RLN2 RLN1 H3C12 ISL1 POU4F3 KCNA1 OPRM1 H1-5 CDKN2B CDK20 TRIM59 H4C5 H3C8 H3C6 RAB37 RASSF1 H2AC13 H2AC15 H3C4 HOXA9 SCN3B IGF2BP1 HOXC9 PCDHGB4 ABHD5 PCDHA12 CDH1 CCNF FOXD1 FGF10 H2AC14 KCNC2

Column: gb-2013-14-9-r102-S11.xlsx-Sheet1-Symbol
Caption: their genomic distance in base pairs from one another (Additional files 8, 9, 10, **11**)  Additional file 11Multiple ageCGs affiliated with the same genes in muscle  Click here for file
Genes (62): B3GAT1 FA2H RHCG PARD6G PLPBP ATP8A2 FBXO44 AVIL USP15 EMCN TRA2A CTSK PBX4 LTV1 THRB CD14 JAK1 SACM1L SLC67A1 GATA4 DCD ABCB4 SEMA3B EGFL7 LPXN DCAF12 CDKN2B MLXIP TCF21 TNF CELF6 MRPL49 ACOT11 KRTAP5-9 NELFB LRRC39 MOCOS MRPL12 EIF4E ZNF688 SCN4A TNFRSF10C GIT1 CDKN2A SOX15 PMP22 DCAKD BSN TMPRSS3 CYP3A5 PEA15 ITIH4 VIPR1 FAM217B ZBTB25 BTF3 MSX1 TNNC1 ELOA2 DUS2 DST EHF

Column: gb-2013-14-9-r102-S10.xlsx-Sheet1-SYMBOL
Caption: of their genomic distance in base pairs from one another (Additional files 8, 9, **10**)  Additional file 10Multiple ageCGs affiliated with the same genes in kidney  Click here for file
Genes (354): SHOX2 NRSN1 LHX2 ARHGEF25 MYOD1 TRIM36 OTOS IRX5 LHX1 RAB32 AMT NNMT PTPN22 SH2D2A C1QC DLX5 HJV FGF10 CD93 NEFH MYBL2 LYST UCN3 IL20RA MTARC1 CIITA PBX4 HKDC1 FBXL22 ACADVL HPN CXCL1 WT1 ADGRE3 PLD5 MED22 TMEM121B CARD8 RIPOR1 GPR176 ITGAM GPR37 CACNA1G GDNF INA KCNC2 SYNC SOAT2 GCNT1 WRAP73 TRPA1 ZNF875 MTNR1A DLC1 NLGN2 VHL TMEM71 TNNI1 LIMS2 ACSL6 IL12RB2 GIMAP5 TAFA4 PTN ZNF593 GDF7 NOTCH4 HTRA4 KCNA2 PRSS12 SOX17 CDKN1C PRDM14 CDK5R2 NCKAP1L HHATL SPMIP5 ITGAE HAND2 NRIP2 L3MBTL4 ISG20 GNAS PTPN6 EDN2 CD226 BATF PAX6 ALX4 CCND1 CALCB CHGB SP8 TMEM119 TNFSF4 CPNE9 PTF1A SIX6 PLA2G2E KCNQ1 IRX2 NEFM CARTPT SH3GL2 NCOR2 CNFN SMPD3 MYT1 FRMD4A SCN4B PAQR7 CYP24A1 TF SGSH SULT1A2 PRUNE2 KCNK3 ZSCAN12 PDE4C ATP8A2 S1PR3 CPA3 P2RX5 POU4F1 AMPD1 ADGRA2 TLX3 DIRAS3 ADRA1A HOXC12 KCNK17 GSX1 DNAI1 SLC7A10 GALR1 BCL2 CATSPERT SPAG6 SLC34A2 B4GALT6 SLC5A8 DISP2 CCNA1 FOXD1 ADRA2C GRIA2 WNT2 ATP10A TWIST1 WIPF1 NPTX2 CD37 CDKN2B CFAP44 CDHR1 CLDN19 NR0B2 NEUROD1 RNF207 ALDH1A3 SCGN DSC3 COL19A1 SSTR4 GJC1 AIP NAV1 HDC SFRP1 TMEM52B CDH1 SLC10A4 SLC27A2 PAX9 DAPK1 GLRA1 PACSIN1 IGFBP1 ARNT2 KCND3 THOC6 EXTL1 FOXB1 ECRG4 VGLL2 MYF5 GATA4 NPR2 PPP2R2D FBXO17 SLPI TMC8 ZNF574 STAC3 BRD1 HAND1 FBN2 FBLN1 EFEMP1 CD6 PLCD1 CCR7 SLC25A47 ANGPTL6 NR2E1 PAK5 ID4 CYP11A1 LEP TFR2 ALX3 CCR10 ZSCAN10 RBP1 ELOVL4 ZIC2 DRD2 GMFG HOXD4 PHACTR2 TIGD5 KCNA4 GFRA3 MEGF10 SCN3B BNC1 NALCN GABRD IFNLR1 SRARP BSCL2 GCM2 GNMT ZNF471 DMRT2 CHFR TRAF1 TCERG1L PITX2 SLC30A3 SOX11 GALNT5 KCNIP2 POMC IGF2 ADGRG6 EVX1 TFAP2E TSSK3 PTPRR VPREB1 ZIC1 NHLRC1 PDE6B TBX20 SOX9 ASB4 KIF12 WNT6 RGS17 CASP8 ADPRHL1 B4GALNT4 ACTN3 SEC31B NLRP14 DCC MLH1 NR5A1 CLEC14A ANKMY1 ITGA8 SLC67A1 SYK LAMA1 TRPM1 OSM EPHX4 GFPT2 CTNND2 CDKN2A CHAF1B RSPH6A HCN4 KIF17 RHCG PLXNB1 HRH3 DPM1 LAD1 PRSS55 SNCAIP KALRN GPR55 ABCA3 ISL1 MLNR COL5A3 RSPH9 LTC4S MDFI BIN2 SELP RGS14 RBP4 CTSZ TNF PTPRCAP NNAT PLEKHB1 LCK NXNL1 CTNNA2 KLK10 RUNX3 PON3 SLC26A8 CAD CIMIP1 SLC12A3 LCT DPYSL4 SEMA6B MSX1 NEUROG1 ARHGAP25 ZNF540 FBXO39 TCP11 NKX6-1 FOXG1 ALOX15 ZNF177 FMNL1 FGFR1 UPK1B TP73 SSC4D CHODL CRABP1 C11orf52 CHI3L2 MMP14 GRB7 BEND7 TINCR FCN1 ALDH1A2 PTGS2 ECEL1 RASSF1 LDB3 WNK2 HMGA2

Column: gb-2013-14-9-r102-S19.xlsx-Sheet1-Unique_genes_affiliated_with_ageCGs_across_tissues
Caption: and 132 unique ageCGs/genes in blood, brain, kidney and muscle tissues, respectively (Additional file **19**)  Additional file 19Unique and shared ageCGs/genes across all tissues  Click here for file
Genes (28): LCTL PARD3 GLYCTK KCTD1 ABCA1 ERGIC3 FSTL5 LYRM4 SNX4 CRH TPM4 SCGB3A1 RASA2 RRAGA ARHGEF10 MACROD2 NPAS2 NLRP9 MUTYH TLL1 GRIK2 SCGB3A2 GPR156 BLOC1S2 FERMT1 C4BPB ADAMTS3 NHERF2

Column: gb-2013-14-9-r102-S19.xlsx-Sheet1-Unnamed_1
Caption: and 132 unique ageCGs/genes in blood, brain, kidney and muscle tissues, respectively (Additional file **19**)  Additional file 19Unique and shared ageCGs/genes across all tissues  Click here for file
Genes (30): SLC29A3 FZD6 F7 IL15 NCAN HCRTR1 VSTM2L MAP2K2 TCF7 GCN1 DAO RCN3 WDR72 EPS15 EEIG1 H2AC15 PCDHB16 MAPK6 TEX9 SLC25A24 BAZ2A RNF149 MYL4 C8G DYNLL2 C9 SNAP29 DTD2 FKBP2 SCP2D1

Column: gb-2013-14-9-r102-S19.xlsx-Sheet1-Unnamed_2
Caption: and 132 unique ageCGs/genes in blood, brain, kidney and muscle tissues, respectively (Additional file **19**)  Additional file 19Unique and shared ageCGs/genes across all tissues  Click here for file
Genes (144): MS4A10 PCDHB1 ISL2 DPM1 SERPIND1 ZC3H7A RPL26L1 SNTG1 FBLN1 ZNF85 DBT PROM1 S100A5 NPR2 MBD3L1 IER5 ANGPTL6 GPR88 MADCAM1 CILK1 SRC UBE2L3 GIMAP2 ARFRP1 TBC1D10C MSLN KCNJ1 TSPAN32 COL18A1 RBFOX1 PPDPF TAGLN ZNF559 CPNE4 H2BC12L PCK1 GSX2 NFKBIB DDX31 DPM2 VPREB1 PHACTR2 NDUFA9 SHD MOS RUNX1T1 TRIB2 BICDL1 CPT1B RAPGEFL1 TRPM1 ZDHHC21 GALNT5 CCK SLC22A6 CBX4 GPR12 H3C6 CAMK2N1 ACD CST6 LCT CNOT7 RNFT2 SCG5 RFTN2 ME2 CHAC1 ARID3A HNF1A ADAMTSL1 GPT2 CHN1 GSTK1 PIEZO1 CELF3 CD6 CPD COL6A1 DNAJC5 ZIC5 THEM5 SFXN3 SULT2A1 EHD3 CSNK2B GRM2 PDX1 KALRN SPRR3 ZNF117 SLC25A15 EXOC5 BTG3 NUMBL HSD17B6 NAB1 SFTPB MYT1 CBLN4 TMEM54 ALDOC ABCG2 CNR2 TMEM109 ALPK3 KCNE1 APBA3 MPST PLAT CSF1R PATE1 TRPC1 C1RL ARVCF LTBP2 MYADM CADM3 ZNF222 SYTL1 CLEC2B ACAP1 FAM174C LTC4S AEBP1 PXMP2 TNFSF4 COL6A3 ESPL1 ANGPTL5 B9D1 LSAMP IKZF3 DSC1 PRKAR1B CIMAP3 CSF2RB SBNO2 SRRT KCNA7 NEUROG2 CD5 BET1L NAGPA

Column: gb-2013-14-9-r102-S19.xlsx-Sheet1-Unnamed_3
Caption: and 132 unique ageCGs/genes in blood, brain, kidney and muscle tissues, respectively (Additional file **19**)  Additional file 19Unique and shared ageCGs/genes across all tissues  Click here for file
Genes (124): PPP1R26 ADD1 TTLL1 HNRNPAB ZBTB16 BMAL1 CLK1 LMO4 RNF170 MTA2 CTBP1 ADIPOR1 ASNS ZYX THSD1 LCLAT1 SKA1 SMARCA5 SFTA2 HRH2 TRIM26 KCTD7 UFL1 SASH1 BOD1L1 ZNF614 PPARA ZBTB25 ZNF485 LRRC1 SLC2A13 MSH6 INO80B NR2C1 FIGNL1 ETS2 ACACA PSTPIP1 CORT ACBD3 CHKB AVIL GPR42 DHX9 ARNT EMSY SRPRA RPP25L NEO1 MEGF8 PPP3CB PPP4R1 SLC43A2 FCN3 EIF4EBP2 INTS7 NDUFB9 NR4A3 MFNG NDUFA10 FAM216A POLR3K TLNRD1 SORL1 PPIF DUSP6 ARPC1A ADORA2B RFX2 F13A1 SEPTIN7 MB PKNOX1 BCL9L DCAF12 HPS4 YWHAZ PTPA DEPDC4 HSF2BP SFT2D3 ZMYND19 PKIA SMAD4 RHOH TEX261 POLR2E MRPS24 OXTR ZBTB21 RB1CC1 ESAM ZFP36 PLPBP NOTCH1 YPEL1 EIF4B TRIM8 KHK KLC2 RFTN1 H1-10 RPA2 PPM1K FASTK C9orf85 EIF4E HYAL3 GPR137B GTPBP2 KRT6A SND1 BRSK1 FBXW9 DOCK5 ANP32E SPATA13 ZNF213 UBE2D2 CNBP YAF2 RALY ZW10 ZZZ3

Column: gb-2013-14-9-r102-S19.xlsx-Sheet1-Shared_genes_among_tissues
Caption: and 132 unique ageCGs/genes in blood, brain, kidney and muscle tissues, respectively (Additional file **19**)  Additional file 19Unique and shared ageCGs/genes across all tissues  Click here for file
Genes (40): GLRA1 FOXE3 TBX20 NHLRC1 SCGN KLF14 KLK10 PDE4C KCNG3 GPR37 FBXO39 INA ERRFI1 B3GALT6 DLX5 SEMA6A VGLL2 TMEM121B FOXD3 GATA4 TFAP2C ALOX5 SYN2 CCN5 VGF BMP8A TLX3 SOX17 KCNK12 PTGER3 FOXG1 ZNF667 HRH3 SLC10A4 TINCR TAFA4 RHBDD1 CELF6 BNC1 SFRP1

Column: gb-2013-14-9-r102-S22.xlsx-Sheet1-gene_id
Caption: only in kidney, and the MB gene in skeletal muscle (Additional files 20, 21, **22**)  Additional file 22Kidney unique ageCGs/genes only expressed within kidney  Click here for file
Genes (131): VENTX PRKAR1B GALNT5 ADAMTSL1 NPR2 ANGPTL5 FAM174C PIEZO1 RBFOX1 S100A5 CBLN4 GPT2 SBNO2 CD6 BTG3 NAGPA MYT1 AOC2 SULT2A1 KCNA7 CD5 ARID3A CHN1 VPREB1 MOS PCDHB1 GIMAP2 DDX31 PHACTR2 RCN1 BICDL1 ARFRP1 EHD3 CELF3 DNAJC5 CSF1R TAGLN AEBP1 MPST PLAT CIMAP3 TMEM54 MBD3L1 SFTPB ZNF85 H3C6 SLC25A15 KCNJ1 KALRN ARVCF LTBP2 MSLN NUMBL PCK1 SFXN3 PROM1 DPM2 PXMP2 ACD MYADM BET1L TRIB2 RAPGEFL1 ALDOC CPT1B CAMK2N1 GSTK1 DBT TRPC1 CPNE4 DPM1 KCNE1 SHD CHAC1 IKZF3 CSNK2B ZDHHC21 SNTG1 CNR2 TBC1D10C CSF2RB ZNF222 ALPK3 CILK1 ESPL1 SRC DSC1 CCK TNFSF4 CBX4 TRPM1 CNOT7 NDUFA9 HSD17B6 GRM2 MADCAM1 SYTL1 MS4A10 SERPIND1 FBLN1 APBA3 ME2 ZC3H7A ABCG2 RPL26L1 CST6 NFKBIB LTC4S SPRR3 SLC22A6 LCT COL6A1 C1RL PSPH CLEC2B COL18A1 LSAMP UBE2L3 THEM5 CPD ZIC5 ANGPTL6 HCN2 IER5 COL6A3 RUNX1T1 GPR88 GPR12 NAB1 TSPAN32 ISL2

Column: gb-2013-14-9-r102-S8.xlsx-Sheet1-SYMBOL
Caption: age irrespective of their genomic distance in base pairs from one another (Additional files **8**)  Additional file 8Multiple ageCGs affiliated with the same genes in blood  Click here for file
Genes (82): ME1 GRIA2 SLC22A17 ACADL FBXO39 TOM1L1 PAK5 OSBPL5 TAFA4 ALOX15 FOXG1 MYO1A ID4 NHERF2 RAB32 SOX11 FBN2 C3orf18 CCN2 PHKG1 LDHD PPP1R9A INAVA HS6ST3 CNTNAP2 GPX3 SYK TLX3 SALL3 PLXDC2 KCNN2 PSD3 ABHD14A UCHL1 CCN5 FOXA1 ADAMTS1 THRB SPART CRMP1 RARB PXDN PENK MYO10 IGFBP3 LOX ZNF154 GRIN3A PTN CACNA2D1 TCN2 CDH11 IRS2 CHFR PDZRN3 BNC1 DCC PLAAT3 KLK10 FAM3B MARCKS BMPR1B MYOD1 ZNF471 NEFM FHIT TBX20 BEND5 ZFP2 CDH8 NPTX2 ZNF454 ABCA1 SFRP1 TWIST1 GATA4 ADAM12 L3MBTL4 EYA4 NRG1 MYO3A DLX5

Column: gb-2013-14-9-r102-S21.xlsx-Sheet1-gene_id
Caption: expressed only in kidney, and the MB gene in skeletal muscle (Additional files 20, **21**)  Additional file 21Brain unique ageCGs/genes only expressed within brain  Click here for file
Genes (24): TCF7 MAP2K2 IL15 C8G SLC29A3 C9 F7 TEX9 EPS15 WDR72 SLC25A24 SCP2D1 DYNLL2 GCN1 FKBP2 MAPK6 HCRTR1 MYL4 SNAP29 RNF149 RCN3 BAZ2A PCDHB16 DAO
